Paper: PMC8235641
Source: Rummagene, which extracts columns of genes from supplementary tables. Genes are given as human symbols even where the study used another organism, and not in the table's order.

Column: 12957_2021_Article_2301.nxml--Gene_symbols
Caption: CCNA**2**  Summary of nine selected genes and their roles as prognostic biomarkers in breast cancerCCNA2CENPNDEPDC1TTKKIF2CABATLRIG1PGRESR1
Genes (9): ABAT, CCNA2, CENPN, DEPDC1, ESR1, KIF2C, LRIG1, PGR, TTK
